Paper: PMC9856968
Source: Rummagene, which extracts columns of genes from supplementary tables. Genes are given as human symbols even where the study used another organism, and not in the table's order.

Column: cancers-15-00415.nxml--Gene
Caption: 14.8% and 5.8%, respectively. This was driven mainly by variants in CHEK2 and ATM (**Table 2**)  PGVs burden per gene in Group 1Aggregated ACATMCHEK2NF1RAD51DNBNCDH1TP53RAD51CTotal
Genes (8): ATM, CDH1, CHEK2, NBN, NF1, RAD51C, RAD51D, TP53
